Paper: PMC6937812
Gene lists read by software from the paper's tables and supplementary files (Rummagene). Names were converted to human gene symbols, whatever the organism studied; row order is not kept.

Column: 40478_2019_871_MOESM6_ESM.docx-1-Gene
Caption: (BFP positive). Despite the fact that biallelic targeting occurred initially in a frequency of 0.**6**  Additional file 6: Table S1. Oligonucleotides used in this study. (*) This sgRNA was used for the editing. Table S2. Off-target analysis. Table S3. Identifiable metabolite changes detected by unsupervised ANOVA hierarchical clustering. Table S4. List of significant (p < 0.05) metabolic changes detected by Mann-Whitney test between genotypes. Table S5. Top 10 key candidate genes from single- and multi-gene network perturbation simulation analysis
Genes (5): CLN3, CRHR1, DMD, GRAMD1B, SH2B3

Column: 40478_2019_871_MOESM6_ESM.docx-4-Single-gene_perturbation_2
Genes (10): ETS1, FOXA1, GATA3, GATA6, IRF4, LEF1, MMP2, MYOG, RUNX1, TAL1
